Source: Rummagene, which extracts columns of genes from supplementary tables. Genes are given as human symbols even where the study used another organism, and not in the table's order.

Genes (38): LYPLAL1, ARHGEF12, ROBO4, ARL4C, ARHGAP5, ATAD1, CHDH, TMEM170B, MAN1C1, ATP6V1D, DPH3, LXN, AHRR, SAMD4B, CUTA, VWA5B1, CPZ, CCT5, ATXN1, SSUH2, B3GALT1, LARP1, KCNAB3, TARBP1, WDPCP, WWOX, NOP14, MB21D2, MYO9A, ICOSLG, EIF3M, HORMAD2, IQCJ-SCHIP1, CAB39, PALM3, STMN2, NUFIP1, DLG2
Column: 13148_2022_Article_1401.nxml--Gene
Caption: were enriched in the intragenic regions, gene-body, and 5’UTR regions of the genome (Fig. **2**)  A detailed description of Bonferroni-corrected 41 DMPsVWA5B1ATP6V1DTARBP1B3GALT1IQCJ-SCHIP1LYPLAL1DLG2WDPCPNUFIP1ICOSLGHORMAD2AHRRATXN1ARL4CSSUH2ARHGAP5STMN2CCT5MIR3155BPALM3DPH3NOP14WWOXMAN1C1MIR30DCHDHCPZCAB39SAMD4BMB21D2CUTAEIF3MLXNTMEM170BMYO9ALINC01133LARP1KCNAB3ATAD1ROBO4ARHGEF12

Genes (928): DNAAF5, PALM3, TPCN1, GET4, PPP2R2D, PITPNM1, CYTH2, PSORS1C1, PAH, ARMH1, TENT4A, GLDN, SCGB2A2, PLXND1, POLR3GL, ADAP1, PRELID1, ATXN1, ZNF784, SPATS1, LSP1, RABGGTB, CLSTN1, ANKH, CD82, PPP3CA, TRADD, CDH4, JAK3, ANO1, GRB2, DBX1, UTP23, PHC3, ETFA, TWF2, DEXI, MEAF6, NAALADL2, OXR1, IL17B, NMBR, MTRFR, GNA12, ANAPC1, ZC3H3, NEK7, COL6A3, SLA, PKP4, AGFG2, NUDT14, ELF5, SNAP25, CDC7, ING5, EIF3G, GJD4, ATP6V1G3, ASAP2, RDX, RAB3C, PRKDC, NOL4L, OLFML3, COL4A2, NAV2, KCNN4, AVEN, C6orf89, CTNNBIP1, CFAP46, HLA-F, PPIL3, TRAF3, CCBE1, LRRC49, PSD2, SGCD, LGI4, MAF, GAS7, PTPN2, UBOX5, PGLYRP2, SMAD6, ARMC2, CPO, GNAQ, CFAP44, OFD1, E2F7, KRT74, NIBAN1, SORBS1, COL1A1, WDPCP, TAB2, FRZB, RPL13, ST3GAL4, MYL2, TRPV6, TMEM238, PID1, MED27, FEZ1, RMND5A, MESP1, ADK, ATOH8, CSMD1, LUZP2, SEC31A, FEV, OSBPL6, ZNF697, TRIP10, MRGBP, RCC2, LHX2, SLC7A10, GRB14, NUFIP1, SLC7A5, FIBCD1, C8A, PRND, CDON, KLHL36, STX18, VSTM4, KRT82, KNCN, FILIP1L, MROH5, SGCZ, TPD52, MRGPRF, ARL4C, CFD, SCUBE1, PHF19, EIF4A3, MYO1D, CCKAR, OSBPL7, NRG2, CEP83, CDC73, TCF4, CACNA2D1, SORCS3, ERMN, IFT81, CNPY1, PEX7, SOD3, RPL17-C18orf32, EIF4A2, BACH2, ERG28, DUOX2, RSRC2, OSBPL1A, FUBP1, GPATCH2, CUEDC1, RBM33, CASQ2, MACROH2A1, SHISAL1, NFIA, TAS1R2, GAN, FOCAD, B3GALT1, CDIP1, CEP15, OLR1, VEGFA, TARBP1, PRMT8, NEURL4, GALNT5, DAD1, CCT5, VWA3B, CDRT15, GARIN3, FZD4, TRAF5, EGLN3, IDI1, SP140, IQCJ-SCHIP1, ARHGAP10, POLR2H, SPATA31C2, MAPK8, VAC14, PADI4, CMTM4, PIGN, TMC6, CCN6, SNX24, TNKS2, SCAF8, HERC1, RPL23A, FBXO40, CTTN, CCDC150, CREB5, NOX3, NYX, HMGA1, ST7, PSKH2, CLDN14, KCNAB3, SMC5, DMRT3, ZHX3, EPS8L1, MRPL44, ASAP1, OSMR, ZBTB7A, DUSP22, SLC37A2, GPR135, KCNQ1, LGMN, FAT3, CCDC59, HMCN1, L3MBTL4, AASS, PDZK1IP1, DPYS, XKR6, DISP3, TMEM170B, IGLL1, FANCF, GPN2, SLAMF9, VPS37C, SSUH2, TEX29, ATG5, TGIF2, KIAA1328, RUVBL1, SUOX, DUSP10, WT1, SH3PXD2B, MOCS1, BBS4, SCRN3, RNF220, CPVL, KCNJ10, NOTCH3, MIMS1, DUSP16, EIF3M, RHOU, SH3TC2, DRD5, TMTC1, ZIC4, SLC38A4, ZNF438, TANK, HKDC1, CREG2, GPER1, ID2, ARHGEF12, MAP3K7, TRIO, KIF26B, NPFFR2, CRISPLD2, KYAT3, JPH4, NFATC1, OSBPL3, COPS9, LPP, LHCGR, BCL6, MAGI2, BCL2L11, DROSHA, FADS2, ELN, EDEM2, PYDC2, IL1R1, CCL18, PSMB9, SLIT1, TEX48, SPTBN5, EFR3A, UGT1A8, CLASP2, CLNK, COL12A1, KIAA0513, TEC, RTL5, CDC42BPB, TAB1, KIAA2013, IYD, RAD51B, GFRAL, TMEM18, JPT1, NGRN, ARHGEF38, VPS54, HLX, GDF7, ODF1, F2RL3, DDX10, COIL, SCOC, GDAP2, SH2D2A, PFN1, EFCAB6, LMNB1, MRAS, TSPAN12, CDC5L, COMMD9, IL10RA, C12orf75, H2AC1, ARSI, NCOR2, PAQR8, PPP4R2, LFNG, PDIA6, WDR62, LDLRAD3, MTRR, MB21D2, LARP1, UBL3, ABCB1, C12orf42, SCUBE3, TMPRSS9, TENM4, TYW5, PITPNM2, FIGN, NAV3, CCN5, SHC2, FDX1, SLIRP, SGMS1, PPP1R17, HTR1F, BCL9L, IFI16, RHOBTB1, PPP1R14C, ITGB1BP1, C11orf21, THPO, CDHR3, AHCTF1, HPCAL1, AZIN1, CHST4, POR, SEL1L, VANGL1, SGCB, DOCK1, FLRT2, ADGRB1, RYK, CAMSAP2, SPO11, SEC11C, SLC22A23, FXYD3, RAB40B, NUBP1, KRT7, TBXAS1, EBLN1, RPL24, BOLA2, CAMTA1, CFH, TM4SF20, INSYN2B, POU3F2, TERF2, MBNL2, KLRK1, ADAM10, EMX2, AKIRIN1, KCNJ5, FES, MYH14, DENND2B, KDR, IKZF3, CRAT, POLG, ZNF648, SLC35B4, ADORA2B, FAM43A, PLAT, BACE2, CFTR, DENND2D, PDHX, STARD13, ASXL1, NOTCH1, PLS3, HORMAD2, ICOSLG, PCGF3, MCF2L2, P2RY1, WWP2, PJA2, IWS1, TTC39C, C1orf87, LAMA4, PICK1, MPLKIP, LXN, FZD1, EFNB2, GRXCR2, ZNF883, FSIP1, CATSPERT, CDK2AP1, CELF2, MDM4, OR51B6, AIM2, MT1G, RPS6KB2, DNTTIP1, GLIS2, NINJ2, SNED1, MTF2, PRKCZ, NRP1, TCEA2, SVIL, CXCL13, ANAPC2, LCTL, TANC2, SEPTIN10, TNC, CADM3, METTL8, TRPC4AP, PPP5C, ADAMTS7, HTR6, CACNA2D2, ACVR1B, GPR141, NFKB1, ADCY2, TMEFF2, MAN1C1, SLC40A1, MYLK, SLC30A10, ITGAL, CEP126, ECSCR, ZNRF1, HRC, UMODL1, TCF12, IPMK, SGPP2, MN1, CAB39, HSPA1L, MYO9A, RASGEF1A, OR5D18, MITF, PABPC4, CAV1, ELP3, SH3BP5, ARHGAP5, GBP1, ULBP1, GMPR, TTC33, ANTXR1, LRATD2, OTUD7A, MTIF3, IGFBP2, PGBD5, MAP3K8, PLA2G4A, ARHGAP24, PALM2AKAP2, RDH14, COL2A1, VSTM2B, MACROD1, KHDRBS3, FAM124B, PATL1, HNF4G, CIB4, FGD4, CHRNA7, CHST13, HNRNPM, SLC48A1, WSCD1, DERL1, KLF6, OLFM4, VOPP1, GSAP, LRRFIP1, TRPM3, PDZD7, CDC50B, FER, WWOX, HS6ST1, P3H2, SHLD1, PDE9A, PDGFB, SPAG9, CRB2, FAM124A, ADNP, CNEP1R1, NID1, HCRTR1, TNFAIP3, MAFK, CHST15, ADO, LONRF2, DPYD, DLG2, APOC3, JARID2, HPN, TENM2, GALK2, CHDH, NUDCD2, SMIM1, FBXO34, STT3B, PSMG4, LETM2, CPNE4, EMP1, LSM3, MAB21L3, HLA-DQB1, EDF1, BNIP3L, SYT6, IL15, MEX3B, PRDM16, SLC67A2, BHLHE22, SLIT2, CREB3L2, CDC37, C2CD2, AHI1, KLHDC8B, PNRC2, PLCD1, OR10J5, PLXNB1, ELOC, GBX2, PKDCC, LYVE1, RNF113B, MYL12B, CYS1, FNBP1, SKP2, MAP3K9, STX3, SHTN1, ZSCAN10, CAMK4, F2RL1, PATZ1, PLXDC2, SLA2, NPTX1, SSBP3, GALC, SUMO1, SLC34A2, CD74, RPL27A, KCNK17, OTOP2, RPA1, LDLRAD4, CREBBP, CTTNBP2, PRDM1, CCNJL, ARHGEF3, SLC66A2, JAKMIP1, RAB35, SMAD1, NRIP1, CUTA, ATP8A1, PCDH18, TFEC, FBLN2, TRIM10, DNAH7, SYDE1, NSG1, BEAN1, MINDY3, FYN, MTDH, EXOC2, FAM13A, PALMD, HNRNPU, NKX2-6, ISCU, PTPRN2, HEMGN, MDH1, PIGQ, C1S, TSPAN4, KANK1, BNIP1, BHLHA9, ZRANB1, GPSM1, NOP14, SCARA3, EBPL, TNFRSF6B, APOH, ZGLP1, RAD50, OLFML2B, ROBO4, RSPH6A, SP8, RTKN2, A4GALT, VAMP1, EMILIN2, TMUB2, TOPAZ1, RYR1, FICD, DSCAML1, STARD4, GABRA4, ACO1, CHN1, SERPINB8, C12orf71, PCNX2, TAMM41, TBC1D4, PLCH1, PTH1R, AKAP13, CPZ, RIPK3, FOXJ2, ODC1, TFDP2, KCTD6, ZNF608, FNDC9, CCDC85A, DNTT, GRIN2A, PRPF18, NOL4, OR11A1, TTC14, KCNS2, RDH10, MCMBP, RCAN1, NMU, KPNA7, SLC6A11, PHLPP1, USP16, DPH3, RASSF2, GDA, CEP135, IRF2BPL, MAP1A, RAB18, NABP1, OR6A2, GALNT18, EPHA4, USP13, SFXN1, NMD3, PTPRE, RUNDC3A, USP6NL, TM4SF4, COL27A1, SERBP1, OGFRL1, SLC25A48, ITPKB, MMAB, STK32C, MED11, PCBD1, KIF2A, SLC18A1, C1orf210, GRP, DUSP2, FAM50B, STMN2, UACA, HNRNPLL, SATB1, PXDC1, AHRR, SCFD2, SPRY2, MEGF10, TSPAN32, PAXIP1, UXS1, CCDC85C, NSD2, ADCYAP1, RPL37, VSIG1, MECR, RPL4, NBAS, ASB3, C1orf53, PLCB4, PTPN21, PLD1, HAS2, RSPH1, TMEM252, LIPF, C19orf12, SLC35F3, ARHGAP29, ATAD1, PMM2, FABP1, NMNAT3, HS3ST1, ITGB5, TPM4, RBPJ, ORC2, MAP1LC3B, MATR3, ITPR2, CRHR2, ATP6V1D, PLCL2, PRC1, ZNFX1, C6orf58, ECT2, PANK3, INSYN2A, CDO1, GADD45B, SNF8, ITPA, SERPINA1, ABI3BP, UBR4, WWTR1, CTAGE1, PRKCE, SEC16B, DGLUCY, LRAT, SPOCK2, SLC15A4, ZNF750, DHX57, LYPLAL1, SUPT3H, SHQ1, SENP7, KCNIP1, GULP1, HHAT, NXPE2, FNDC3B, IL13RA2, CCDC184, HELZ, STX6, SOX13, LRTM2, REDIC1, SP110, LIMS1, CA4, TMEM263, DGAT2, ANGPTL4, UBE2QL1, FOXP1, SLC24A2, PDE1A, TP73, TREM1, LRRC52, ZBTB7C, DLGAP2, MCU, FBLN1, RHEX, PEBP4, LRRK2, SLC22A11, RPS12, COG7, FOXD2, ZPBP2, VWA5B1, DHX35, IL9, SLC43A2, NCOA7, MS4A6E, TNFSF9, SHROOM2, SAMD4B, MCC, ZBTB20, REEP3, SMOC2, IFNAR2, AHR, FASTKD4, ABRA, PPP2R2A, PSAP, FSCN1, KIF21A, CORO1B, SETD6, ZNF627, LOXHD1, GBA3, CAMK2D, GNPDA1, FADS1, TMEM186, NOC4L, SLCO3A1, FMN1, CIMIP2C, AKAP11, SMOC1, RPSA, PFKFB3, COX10, ARHGEF10L, ETFRF1, RPS18, MYLK2, IL6, RORA, GLI3, RHOB
Column: 13148_2022_1401_MOESM2_ESM.xlsx-Supp_Table_T2-Unnamed_3
Caption: rate FDR p < 0.05 associated with weight loss due to bariatric surgery (Fig. **2**)  Additional file 2: Table T1. Subject characteristics of replication set. Table T2. List od FDR (p<0.05) corrected DMP. Table T3. DMR list

Genes (171): MEOX1, SLC35F3, CCND2, TOMM20, ATXN7L1, FRMPD2, MAP1A, ARHGAP10, EDEM2, ABI3, KCNAB3, IL32, CYP51A1, ZPBP2, HORMAD2, WWOX, PLAT, CPZ, MACROH2A1, ZNF418, AGO2, CLU, KCNN4, SPOCD1, VAMP1, NOTCH4, HLA-B, DLG2, HTR6, PPP1R18, FAM124B, STRA6, NICN1, BCL9L, RAB34, LRRC47, NACC2, CHLSN, AQP1, PFKFB3, TIMP2, BLCAP, MYEOV, FOXP1, RPL37, CUTA, VWA5B1, HOXB3, CACNA2D4, SEPTIN9, RPL13, RPS18, TG, WBP1L, MEDAG, JARID2, TAP1, ECSCR, KYAT3, GALNT5, SMAD6, FLI1, ADPGK, ZC3H12D, ARMH1, HMGA1, IL5, HLA-E, TMEM14B, LTA, MMP14, C11orf21, TNFAIP8, PCNX2, POU2AF1, PSMB8, TRIM6-TRIM34, GTF3A, DGKA, FADS2, IRF4, LY75-CD302, CDH5, LY6G5C, NCOR2, KSR1, FYCO1, LAX1, FN3K, PLXNB1, RPL3, TTC39C, SUN1, KLF6, SGPP2, HSBP1L1, RPS12, PTPRCAP, PIK3CD, HOXC6, SLA2, CDKL1, PASK, SP140, TPCN2, SETD4, CLASP2, PADI4, TNF, SUOX, SLC7A10, CDK2AP1, NOSIP, CORO1B, GSDMD, MAN1C1, RPL4, CCRL2, TAGLN3, UACA, EIF4A2, PPM1M, SMG6, CCDC9B, HLA-F, RECQL5, SACK1A, BAZ2B, LDLRAD4, PPAN-P2RY11, LSP1, TTYH1, FES, CD300A, GALK2, F2RL1, CPED1, SYDE1, SLC12A9, NFATC1, GALNT9, TMEM266, TAB1, TMC8, FAM13A, GPR21, LDLRAD3, HSD17B8, VOPP1, CD6, ARID5B, PGLYRP2, ZNF217, SH3RF2, SLAMF9, SKAP1, UBASH3A, DNAJC17, SOX8, DOCK2, USP36, AIM2, CCL5, SFRP2, RAPGEF3, PRDM1, STARD13, OXT, CTSZ, FXYD2, ITGAL
Column: 13148_2022_1401_MOESM2_ESM.xlsx-Supp_Table_T3-Unnamed_11

Paper: PMC9759858
